Gene lists read by software from the paper's tables and supplementary files (Rummagene). Names were converted to human gene symbols, whatever the organism studied; row order is not kept.

Genes (6): GAB2, MDM2, PRKCB, IFNAR1, KCNJ15, CAMK1D
Column: 41398_2022_Article_1938.nxml--Ensembl_ID
Caption: differentially edited between depressed patients healthy controls. For each plot, the x-axis represents the log**2**  Gene and RNA editing variants identified by RNA-Seq between depressed patients (DEP, n = 26) and controls (CTRL, n = 31) in the discovery cohortCAMK1DGAB2IFNAR1KCNJ15LYNMDM2PRKCB

Genes (7): GAB2, KCNJ15, MDM2, LYN, CAMK1D, IFNAR1, PRKCB
Column: 41398_2022_Article_1938.nxml--GeneName

Paper: PMC9064541
